Paper: PMC4574158 (part 1 of 2)
Source: Rummagene, which extracts columns of genes from supplementary tables. Genes are given as human symbols even where the study used another organism, and not in the table's order.

Column: pone.0136417.s007.xlsx-Blad1-S3_Table_Human_genes_up-regulated_during_MV_infection
Caption: (S2 Table). Alternatively, 635 genes gave rise to peptides uniquely eluted from infected cells (**S3 Table**)  Human genes up-regulated during MV infection.Peptides derived of 635 unique human genes were found solely in infected cells. For each of the genes, the HGNC Approved name and ID are listed, as well as their chromosomal location (HGNC Database, HUGO Gene Nomenclature Committee (HGNC), EMBL Outstation—Hinxton, European Bioinformatics Institute, Wellcome Trust Genome Campus, Hinxton, Cambridgeshire, CB10 1SD, UK www.genenames.org. Analyzed in June 2013).(XLSX)  Click here for additional data file
Genes (623): AAAS, AACS, ABCB10, ABCB4, ABCC3, ABCE1, ABI2, ACADSB, ACSL5, ACTL6A, ACY1, ADA2, ADGRE1, AEBP1, AHI1, AK2, AKAP6, ALDH9A1, ALPK1, ANKRD17, ANLN, ANXA2, AP1M1, APH1A, ARAP3, ARF4, ARFGAP2, ARFGEF1, ARHGAP10, ARHGAP11A, ARHGDIA, ARHGEF10, ARHGEF12, ARMC8, ARSJ, ASB7, ASPRV1, ATF3, ATF4, ATF6B, ATP5F1B, ATP5F1E, ATP6AP2, ATP7A, ATR, ATRX, ATXN2, AUP1, AXIN1, AZU1, BACH1, BBS2, BBS4, BFSP2, BICD2, BLMH, BLOC1S2, BLOC1S5, BMF, BST2, BTF3L4, BTG2, BZW2, C10orf88, C11orf58, C11orf68, C6orf62, CALR, CAMK1D, CANX, CAPN1, CAPN7, CAPNS1, CBX4, CBX5, CCDC124, CCDC134, CCDC14, CCDC180, CCDC93, CCNT1, CCPG1, CCR7, CD38, CD40, CDK5RAP3, CDKAL1, CELF2, CENPE, CENPI, CFLAR, CHAC1, CHD5, CHD6, CHD7, CHI3L2, CHMP4B, CHTF8, CHURC1-FNTB, CIT, CLEC18A, CLIC1, CLIP2, COA1, COG2, COL18A1, COLEC11, COPS4, COQ7, CORO1A, CORO7, COX7C, CPD, CPT1B, CREB3, CREBBP, CTBS, CTSZ, CUL4A, CWC27, CYB5R5, CYP20A1, DAAM1, DCAF10, DCAF13, DCTN3, DDX20, DDX51, DDX60, DENR, DERA, DHCR7, DHX32, DHX33, DIDO1, DLG2, DMKN, DNAJB6, DNAJC10, DOCK4, DOCK7, DOHH, DOP1A, DSC3, DUSP14, DUSP16, DYRK1A, E2F1, ECD, ECE1, ECM1, ECPAS, EDRF1, EEF1D, EFR3A, EGLN1, EIF3K, EIF5B, ELL2, ELOVL1, EMC1, ENC1, ENPP2, EP400, EPB41, EPM2AIP1, ERC1, ERLIN1, ESD, ESPL1, ETF1, ETS1, ETV4, ETV5, EXO1, EXOC1, EXOSC2, EXTL2, F8A1, FAM162A, FAM168A, FAM177A1, FAR1, FASTKD1, FASTKD4, FBXO38, FBXO46, FBXO8, FBXW9, FCGR2B, FCHSD2, FEM1A, FEM1C, FEZ1, FHL2, FKBP5, FKBP8, FLOT1, FLVCR1, FNBP4, FRMD4A, FTL, FUBP3, G6PD, GBA1, GEMIN5, GFPT1, GGCT, GGH, GGPS1, GJC1, GLCCI1, GLG1, GLRX, GM2A, GMPPA, GMPR, GMPR2, GNL3, GOLGA4, GOLGA7, GPN2, GRAP, GRIK3, GRWD1, GSDME, GSR, GSTM1, GYS1, GZF1, HAX1, HEATR3, HIGD2A, HLA-DPB1, HLTF, HM13, HMGN2, HMOX1, HOXC4, HP, ICAM3, IDUA, IFI35, IFI6, IFIT2, IFITM2, IFT38, IFT46, IFT70A, IGL, IL12A, IL17RA, IL36G, ING5, INO80E, INTS13, IRF2BP2, ITFG2, IWS1, JAK1, JPH1, JUND, KDM2A, KDM4C, KDM5B, KHDRBS1, KHDRBS3, KIAA1143, KIF20B, KIF21B, KIFBP, KLF6, KLHL33, KLHL36, KLHL9, KNL1, KPTN, KRABD4, KRR1, KRT17, KTN1, LEF1, LIMD2, LMAN2, LMF2, LRRC58, LRRC8C, LSS, LTBP4, LUC7L2, LY75, LYRM4, MAGED4, MAP3K14, MAPK4, MAPK7, MAPK8IP1, MAPRE1, MASTL, MCUB, MDM4, ME1, MED23, MED30, MEGF8, MELTF, MFGE8, MGA, MIGA1, MINK1, MKRN1, MND1, MNDA, MORC3, MROH8, MRPL15, MRPL22, MRPL27, MRPL37, MRPL54, MRPS18B, MRPS9, MSTO1, MT-ND2, MTDH, MTHFD1, MTMR4, MYB, MYBL2, MYD88, MYH10, MYO1F, MYO6, MYO9B, NAA40, NARF, NARS1, NAXE, NCAPG2, NCF4, NCOA4, NDC1, NDUFA8, NDUFS2, NDUFS6, NDUFV2, NEIL3, NEU1, NF1, NFE2L1, NFE2L3, NHP2, NIFK, NMD3, NMI, NPAT, NPEPL1, NR1D1, NRBF2, NSDHL, NSF, NSMCE3, NUDT16L1, NUDT5, OBI1, OFD1, OPLAH, OXA1L, PABPC3, PABPC4, PAICS, PAK1, PAK1IP1, PARP8, PARVB, PCF11, PCK2, PDCD6, PDE12, PDE4DIP, PDRG1, PELO, PHIP, PHTF2, PI3, PICALM, PIGA, PIGN, PIK3C2A, PINX1, PKM, PKN1, PKN2, PLBD1, PLD6, PLEKHG2, PLOD1, PLOD2, PLPBP, PLTP, PNMA1, PNRC2, POGK, POLA1, POLE4, POLQ, POR, PPAT, PPIL4, PPP1R7, PPP3CC, PPP4R3B, PRC1, PRDX2, PRDX4, PRKAG1, PRKCH, PRKD2, PRKD3, PRMT1, PRMT7, PSMA5, PSMB1, PSMB7, PSMC2, PSMC3, PSMD9, PTP4A1, PTPRR, PUF60, PUS7L, PYCARD, PYGB, QSOX1, RABAC1, RABGAP1L, RABGEF1, RAD1, RANBP10, RAP1GDS1, RBM10, RBM12B, RBM42, RBPJ, RDH11, RETSAT, RFX1, RGS14, RGS19, RHBDD1, RHOC, RIMS2, RINT1, RMP64, RNASE2, RNASEH2C, RNF19A, RNF19B, RPL8, RPLP1, RPRD1A, RPS6KA5, RPS6KC1, RPSA2, RSBN1L, RSF1, RSL24D1, RTN2, RUBCN, RXRB, S100A6, SAMSN1, SART1, SCNN1B, SCO1, SCYL2, SDC1, SEC13, SEC24A, SEC24D, SENP1, SERPINB12, SESN2, SGK1, SH3BGRL3, SH3KBP1, SIK2, SIPA1, SKA2, SKIC8, SLC12A6, SLC15A4, SLC17A9, SLC25A42, SLC38A2, SLC7A6OS, SLMAP, SLU7, SMARCE1, SMG7, SNCAIP, SNRPD3, SNRPN, SNTB2, SNX20, SNX29, SOS1, SP140, SPATA2, SPC25, SPCS3, SRM, SRP68, SRP72, SRPRA, SRR, SRSF10, STAT2, STIP1, STK25, STK4, STRADA, STXBP2, SUB1, TAF4, TAF7, TASOR, TASP1, TATDN3, TBC1D10C, TBC1D22B, TBCCD1, TBP, TBX21, TCAF1, TECR, TELO2, TENT4A, TENT5C, TERF1, TES, TET2, TEX30, TFDP2, THAP6, THRAP3, TIPIN, TMED9, TMEM126A, TMEM214, TMSB10, TNIP2, TNKS, TOE1, TOR4A, TRADD, TRAPPC5, TRIM14, TRIM33, TRIM69, TRIOBP, TSR1, TTC17, TTC38, TTC9C, TTF1, TTLL12, TUFM, TXNL1, TYMS, TYW1, TYW1B, UBA5, UBE2C, UBE2G2, UBE4B, UBR1, UFL1, UNC119, UQCC4, UQCRQ, USP37, USP39, VAT1, VAV1, VDAC2, VMP1, VPS13C, VPS53, WASF2, WDR18, WDR5, WDR75, WDR81, WFS1, WRN, WTIP, XPOT, YARS1, YBX1, YIPF3, YLPM1, YPEL1, YPEL5, YY1AP1, ZBTB10, ZBTB38, ZBTB4, ZC3H7B, ZCCHC2, ZFTRAF1, ZFYVE26, ZNF100, ZNF136, ZNF335, ZNF513, ZNF557, ZNF561, ZNF595, ZNF669, ZNF738, ZNRF1, ZYG11B

Column: pone.0136417.s007.xlsx-Blad1-Unnamed_2
Genes (624): AAAS, AACS, ABCB10, ABCB4, ABCC3, ABCE1, ABI2, ACADSB, ACSL5, ACTL6A, ACY1, ADA2, ADCYAP1, ADGRE1, AEBP1, AHI1, AK2, AKAP6, ALDH9A1, ALPK1, ANKRD17, ANLN, ANXA2, AOC1, AP1M1, APH1A, APOL6, ARAP3, ARF4, ARFGAP2, ARFGEF1, ARHGAP10, ARHGAP11A, ARHGDIA, ARHGEF10, ARHGEF12, ARMC8, ARSJ, ASB7, ASPRV1, ATF3, ATF4, ATF6B, ATP5F1B, ATP5F1E, ATP6AP2, ATP7A, ATR, ATRX, ATXN2, AUP1, AXIN1, AZU1, BACH1, BBS2, BBS4, BFSP2, BICD2, BLMH, BLOC1S2, BLOC1S5, BMF, BST2, BTF3L4, BTG2, BZW2, C10orf88, C11orf58, C11orf68, C6orf62, CALR, CAMK1D, CANX, CAPN1, CAPN7, CAPNS1, CBX4, CBX5, CCDC124, CCDC134, CCDC14, CCDC180, CCDC93, CCNT1, CCPG1, CCR7, CD38, CD40, CDK5RAP3, CDKAL1, CELF2, CENPE, CENPI, CFLAR, CHAC1, CHD5, CHD6, CHD7, CHI3L2, CHMP4B, CHTF8, CHURC1-FNTB, CIT, CLEC18A, CLIC1, CLIP2, COA1, COG2, COL18A1, COLEC11, COPS4, COQ7, CORO1A, CORO7, COX7C, CPD, CPT1B, CREB3, CREBBP, CTBS, CTSZ, CUL4A, CWC27, CYB5R5, CYP20A1, DAAM1, DCAF10, DCAF13, DCTN3, DDX20, DDX51, DDX60, DENR, DERA, DHCR7, DHX32, DHX33, DIDO1, DLG2, DMKN, DNAJB6, DNAJC10, DOCK4, DOCK7, DOHH, DOP1A, DSC3, DUSP14, DUSP16, DYRK1A, E2F1, ECD, ECE1, ECM1, ECPAS, EDRF1, EEF1D, EFR3A, EGLN1, EIF3K, EIF5B, ELL2, ELOVL1, EMC1, ENC1, ENPP2, EP400, EPB41, EPM2AIP1, ERC1, ERLIN1, ESD, ESPL1, ETF1, ETS1, ETV4, ETV5, EXO1, EXOC1, EXOSC2, EXTL2, F8A1, FAM162A, FAM168A, FAM177A1, FAR1, FASTKD1, FASTKD4, FBXO38, FBXO46, FBXO8, FBXW9, FCGR2B, FCHSD2, FEM1A, FEM1C, FEZ1, FHL2, FKBP5, FKBP8, FLOT1, FLVCR1, FNBP4, FRMD4A, FTL, FUBP3, G6PD, GBA1, GEMIN5, GFPT1, GGCT, GGH, GGPS1, GJC1, GLCCI1, GLG1, GLRX, GM2A, GMPPA, GMPR, GMPR2, GNL3, GOLGA4, GOLGA7, GPN2, GRAP, GRIK3, GRWD1, GSDME, GSR, GSTM1, GYS1, GZF1, HAX1, HEATR3, HIGD2A, HLA-DPB1, HLTF, HM13, HMGN2, HMOX1, HOXC4, HP, ICAM3, IDUA, IFI35, IFI6, IFIT2, IFITM2, IFT38, IFT46, IFT70A, IL12A, IL17RA, IL36G, ING5, INO80E, INTS13, IRF2BP2, ITFG2, IWS1, JAK1, JPH1, JUND, KDM2A, KDM4C, KDM5B, KHDRBS1, KHDRBS3, KIAA1143, KIF20B, KIF21B, KIFBP, KLF6, KLHL33, KLHL36, KLHL9, KNL1, KPTN, KRABD4, KRR1, KRT17, KTN1, LEF1, LIMD2, LMAN2, LMF2, LRRC58, LRRC8C, LSS, LTBP4, LUC7L2, LY75, LYRM4, MAGED4, MAP3K14, MAPK4, MAPK7, MAPK8IP1, MAPRE1, MASTL, MCUB, MDM4, ME1, MED23, MEGF8, MELTF, MFGE8, MGA, MIGA1, MINK1, MKRN1, MND1, MNDA, MORC3, MROH8, MRPL15, MRPL22, MRPL27, MRPL37, MRPL54, MRPS18B, MRPS9, MSTO1, MT-ND2, MTDH, MTHFD1, MTMR4, MYB, MYBL2, MYD88, MYH10, MYO1F, MYO6, MYO9B, NAA40, NARF, NARS1, NAXE, NCAPG2, NCF4, NCOA4, NDC1, NDUFA8, NDUFS2, NDUFS6, NDUFV2, NEIL3, NEU1, NF1, NFE2L1, NFE2L3, NHP2, NIFK, NMD3, NMI, NPAT, NPEPL1, NR1D1, NRBF2, NSDHL, NSF, NSMCE3, NUDT16L1, NUDT5, OBI1, OFD1, OPLAH, OXA1L, PABPC3, PABPC4, PAICS, PAK1, PAK1IP1, PARP8, PARVB, PCF11, PCK2, PDCD6, PDE12, PDE4DIP, PDRG1, PELO, PHIP, PHTF2, PI3, PICALM, PIGA, PIGN, PIK3C2A, PINX1, PKM, PKN1, PKN2, PLBD1, PLD6, PLEKHG2, PLOD1, PLOD2, PLPBP, PLTP, PNMA1, PNRC2, POGK, POLA1, POLE4, POLQ, POR, PPAT, PPIL4, PPP1R7, PPP3CC, PPP4R3B, PRC1, PRDX2, PRDX4, PRKAG1, PRKCH, PRKD2, PRKD3, PRMT1, PRMT7, PSMA5, PSMB1, PSMB7, PSMC2, PSMC3, PSMD9, PTP4A1, PTPRR, PUF60, PUS7L, PYCARD, PYGB, QSOX1, RABAC1, RABGAP1L, RABGEF1, RAD1, RANBP10, RAP1GDS1, RBM10, RBM12B, RBM42, RBPJ, RDH11, RETSAT, RFX1, RGS14, RGS19, RHBDD1, RHOC, RIMS2, RINT1, RMP64, RNASE2, RNASEH2C, RNF19A, RNF19B, RPL8, RPLP1, RPRD1A, RPS6KA5, RPS6KC1, RPSA2, RSBN1L, RSF1, RSL24D1, RTN2, RUBCN, RXRB, S100A6, SAMSN1, SART1, SCNN1B, SCO1, SCYL2, SDC1, SEC13, SEC24A, SEC24D, SENP1, SERPINB12, SESN2, SGK1, SH3BGRL3, SH3KBP1, SIK2, SIPA1, SKA2, SKIC8, SLC12A6, SLC15A4, SLC17A9, SLC25A42, SLC38A2, SLC7A6OS, SLMAP, SLU7, SMARCE1, SMG7, SNCAIP, SNRPD3, SNRPN, SNTB2, SNX20, SNX29, SOS1, SP140, SPATA2, SPC25, SPCS3, SRM, SRP68, SRP72, SRPRA, SRR, SRSF10, STAT2, STIP1, STK25, STK4, STRADA, STXBP2, SUB1, TAF4, TAF7, TASOR, TASP1, TATDN3, TBC1D10C, TBC1D22B, TBCCD1, TBP, TBX21, TCAF1, TECR, TELO2, TENT4A, TENT5C, TERF1, TES, TET2, TEX30, TFDP2, THAP6, THRAP3, TIPIN, TMED9, TMEM126A, TMEM214, TMSB10, TNIP2, TNKS, TOE1, TOR4A, TRADD, TRAPPC5, TRIM14, TRIM33, TRIM69, TRIOBP, TSR1, TTC17, TTC38, TTC9C, TTF1, TTLL12, TUFM, TXNL1, TYMS, TYW1, TYW1B, UBA5, UBE2C, UBE2G2, UBE4B, UBR1, UFL1, UNC119, UQCC4, UQCRQ, USP37, USP39, VAT1, VAV1, VDAC2, VMP1, VPS13C, VPS53, WASF2, WDR18, WDR5, WDR75, WDR81, WFS1, WRN, WTIP, XPOT, YARS1, YBX1, YIPF3, YLPM1, YPEL1, YPEL5, YY1AP1, ZBTB10, ZBTB38, ZBTB4, ZC3H7B, ZCCHC2, ZFTRAF1, ZFYVE26, ZNF100, ZNF136, ZNF335, ZNF513, ZNF557, ZNF561, ZNF595, ZNF669, ZNF738, ZNRF1, ZYG11B

Column: pone.0136417.s006.xlsx-Blad1-S2_Table_Human_genes_downregulated_during_MV_infection
Caption: these source proteins in infected cells even though they were found in uninfected cells (**S2 Table**)  Human genes down-regulated during MV infection.Peptides derived of 1387 unique human genes were found solely in uninfected cells. For each of the genes, the HGNC Approved name and ID are listed, as well as their chromosomal location (HGNC Database, HUGO Gene Nomenclature Committee (HGNC), EMBL Outstation—Hinxton, European Bioinformatics Institute, Wellcome Trust Genome Campus, Hinxton, Cambridgeshire, CB10 1SD, UK www.genenames.org. Analyzed in June 2013).(XLSX)  Click here for additional data file
Genes (1365): AAMP, AASDHPPT, ABCA12, ABCC1, ABHD13, ABHD16A, ABHD18, ABHD4, ABR, ACOX1, ACSL3, ACTL8, ACTN2, ACTR5, ACY3, ADAM20, ADAM23, ADAP1, ADCY6, ADK, AGAP2, AGRN, AGTPBP1, AHCYL1, AHCYL2, AHNAK, AHR, AHSA1, AIP, AK3, AK8, AKAP1, AKR1B15, AKTIP, ALAS2, ALCAM, ALG9, AMOT, AMPD3, AMY1A, AMY2B, AMZ2, ANAPC10, ANAPC16, ANAPC2, ANAPC7, ANKRA2, ANKRD12, ANKRD36, ANKRD55, ANO5, ANP32B, ANXA1, ANXA8, AP1G1, AP1S1, AP1S2, AP2B1, AP3M1, AP3M2, API5, APOA1, APOB, APOBR, APOD, APOL3, APOOL, AQP3, ARAP1, ARF1, ARF3, ARFGEF2, ARFIP2, ARGLU1, ARHGAP17, ARHGAP35, ARHGEF1, ARHGEF9, ARID2, ARID5A, ARK2N, ARL1, ARL17A, ARL5A, ARL6IP5, ARMC9, ARMH3, ARPC5, ARRDC1, ASB1, ASCC2, ASH1L, ASPM, ASPSCR1, ASTN2, ATG4C, ATG9A, ATOSB, ATP11C, ATP1A1, ATP1A2, ATP2C1, ATP5F1C, ATP5F1D, ATP5PB, ATP5PO, ATP6AP1, ATP6V1A, ATP6V1C1, ATPAF1, ATRIP, ATRN, ATXN10, AURKAIP1, BACC1, BAG5, BBS5, BCAR3, BCAS4, BCKDHB, BCL2A1, BCS1L, BET1, BLTP2, BLVRA, BMS1, BNIP2, BOD1L1, BOP1, BPIFB1, BPNT1, BRAT1, BRCA2, BRD7, BRD8, BRWD1, BTBD1, BTLA, BTN1A1, BUB1B, BUD13, C12orf57, C19orf25, C1QBP, C1orf94, C3, C3orf38, C6orf89, CA2, CAB39, CACNB4, CADPS2, CAMK4, CAMLG, CAMTA2, CAND2, CAPG, CAPZA2, CARNMT1, CASP3, CASP8, CBX6, CC2D2A, CCAR2, CCDC107, CCDC127, CCDC141, CCDC144A, CCDC22, CCDC25, CCDC47, CCDC59, CCDC63, CCDC66, CCDC69, CCDC85B, CCDC88A, CCDC88C, CCNA2, CCNC, CCNDBP1, CCNI, CCNT2, CCR8, CCT4, CD109, CD2AP, CD48, CD58, CD72, CDC14A, CDC40, CDC42EP4, CDC45, CDC6, CDC7, CDC73, CDCA2, CDCA4, CDCA7, CDIP1, CDK1, CDK11A, CDK2, CDK4, CDK5RAP1, CDK7, CDK9, CDKN1C, CDR2, CDV3, CDYL, CEP104, CEP76, CEP83, CERT1, CFB, CHAMP1, CHCHD3, CHERP, CHFR, CHMP7, CIITA, CKAP4, CKAP5, CKS1B, CKS2, CLASP2, CLIC3, CLIP4, CLK4, CLPP, CLPTM1L, CMC1, CMC2, CMPK1, CNOT12, CNOT8, CNPPD1, CNTROB, COG4, COG8, COMMD3, COMMD8, COMT, COPB1, COPE, COPS2, COPS3, COQ10B, COQ6, CORO1C, COX14, COX4I1, COX6A1, COX6C, CPA5, CPEB4, CPSF1, CPSF2, CPSF7, CPT2, CROT, CRYZ, CSDE1, CSK, CSNK2A1, CTBP2, CTC1, CTNNBL1, CTSG, CTSS, CTTNBP2NL, CUL4B, CXorf38, CYP1B1, CYP4X1, CYTH1, DAPK1, DBNL, DCAF12, DCAF15, DCAF4, DCBLD2, DCK, DCLK2, DCLRE1C, DDHD2, DDI2, DDIAS, DDIT4, DDR1, DDX10, DDX17, DDX19A, DDX39A, DDX39B, DDX47, DDX54, DDX56, DDX60L, DENND4C, DERL1, DGKA, DHFR, DHFR2, DHODH, DHRS4L2, DHX15, DHX16, DHX29, DIAPH1, DIAPH3, DICER1, DIS3, DLG5, DLGAP1, DLGAP4, DMXL2, DNAJB1, DNAJB12, DNAJB2, DNAJC16, DNAJC18, DNAJC30, DNPH1, DOK1, DONSON, DPY19L4, DPYD, DPYSL2, DRG1, DSEL, DSG3, DSN1, DTL, DUSP2, DUSP7, DYNC1I1, DYNC2I1, DYNLL1, EBF1, ECHS1, ECT2, EEA1, EEF1AKMT2, EHMT1, EIF1B, EIF2AK1, EIF2B2, EIF3G, EIF3I, EIF4A2, EIF4A3, EIF4E, EIF4E1B, EIF4G3, EIF4H, EIF5A2, EIPR1, ELF1, ELOB, ELP2, ELP4, EMC1, EMC8, EME1, EMG1, ENOPH1, ENSA, ENTREP3, EPB41L4B, EPG5, EPHB2, EPX, ERAP2, ERCC2, ERCC4, ERI2, ERI3, EVC, EWSR1, EXD2, EXOC3, EXOC7, EXOSC3, EXOSC7, EXT2, EZR, FAABTP, FAHD2A, FAM120B, FAM161A, FAM32A, FANCI, FANCL, FAR2, FARP2, FBXL14, FBXL4, FBXL5, FBXL6, FBXO10, FBXO21, FBXO31, FBXO33, FBXO4, FBXO42, FBXO44, FBXO5, FBXW7, FBXW8, FEM1B, FERMT2, FERMT3, FGA, FGFR1OP2, FH, FHAD1, FIP1L1, FIRRM, FKBP3, FLAD1, FLYWCH1, FNDC3A, FNIP1, FNIP2, FNTA, FOS, FOXK2, FOXM1, FPGS, FRG1, FRMD4B, FSCN1, FTSJ1, FUBP1, GABARAPL2, GADD45GIP1, GAK, GALNT2, GANAB, GAPVD1, GART, GATAD2B, GATC, GATD3, GBF1, GBP1, GBP5, GCA, GCC1, GCC2, GCLM, GEMIN6, GET3, GFPT2, GGA2, GIGYF2, GIPC1, GLE1, GLMN, GMDS, GNAI2, GNAI3, GNB2, GNPDA1, GNPDA2, GOLM1, GORAB, GPATCH2L, GPATCH4, GPATCH8, GPBP1, GPD2, GPHN, GRAMD1A, GRB2, GRK2, GRM8, GSK3B, GSTM4, GTF2B, GTF2H2C, GTF2H3, GTF2H5, GTF3C5, GTPBP8, GUCY1A1, GUCY1B1, GUCY2F, H1-0, H2AX, H3C1, H3C15, HABP4, HACL2, HADHB, HAGHL, HAPSTR1, HAUS7, HBP1, HCST, HDGF, HEATR5A, HECTD4, HECW1, HELZ2, HEMK1, HERC1, HERC2, HERC4, HEXA, HFE, HGF, HHIP, HID1, HIGD1A, HINT1, HIRA, HIVEP1, HJURP, HLA-DRB5, HLA-F, HNRNPA1, HNRNPDL, HNRNPM, HPS3, HPS5, HRG, HROB, HSD17B10, HSH2D, HSPA13, HSPA14, HSPB1, HSPBAP1, HSPE1, HTN3, HTT, HYCC1, HYLS1, IDI1, IER2, IER3IP1, IFI30, IFT25, IGF1, IGF2BP3, IGSF8, IK, IKBKG, IL17RB, IL1R2, IL1RN, IL2RB, ILF3, ILK, INSIG1, INTS14, INTS4, INTS9, IPCEF1, IPO11, IPO7, IPO8, IPPK, IQSEC1, IREB2, IRF2BP1, IRF2BPL, IRF7, IRF8, ISCU, ITCH, ITM2A, ITM2C, ITPA, ITPK1, IVD, IVL, KANK2, KAT2A, KAT6A, KAT6B, KBTBD4, KCNAB2, KCNK10, KCTD1, KCTD2, KDM2B, KDM4A, KDM5A, KDM5C, KDM6B, KDSR, KHNYN, KIAA0513, KIF18A, KIF26B, KIFC1, KL, KLF10, KLHL12, KLHL13, KLHL15, KLHL21, KLHL29, KMT2A, KMT2C, KMT5A, KPNA2, KRABD5, KRI1, KRT6A, KRT6C, KRTDAP, KSR1, LACRT, LAMP1, LARGE1, LARP1B, LARP4, LARS1, LBR, LCN1, LCP2, LDHB, LDLR, LEMD3, LGALSL, LIAS, LIG1, LPCAT1, LPCAT4, LPIN2, LRIG3, LRPAP1, LRRC20, LRRCC1, LRRK2, LRSAM1, LSM14B, LSM2, LSM8, LTA4H, LTB, LTN1, LYPLA2, LYPLAL1, LYRM1, LYZ, MACC1, MAD1L1, MAF1, MAGED2, MALT1, MAN2C1, MAP1B, MAP3K3, MAP3K7, MAP3K8, MAP4K1, MAPK11, MAPK14, MAPK6, MAPK8IP2, MAPK9, MAPKAP1, MARK2, MCCC1, MCM2, MCRS1, MED14, MED17, MED25, MED6, METTL1, METTL13, METTL15, METTL16, METTL5, MFAP1, MGLL, MGME1, MGST3, MIA2, MICU1, MICU2, MIEF1, MIOS, MITD1, MIX23, MLYCD, MMP17, MMS19, MOAP1, MOB3A, MOCS2, MON1B, MON2, MORC4, MOXD1, MPHOSPH9, MPI, MRPL11, MRPL41, MRPL43, MRPS22, MRPS7, MRTFA, MS4A1, MSH5, MSL3, MTA3, MTCL2, MTFR2, MTMR3, MTMR6, MTOR, MTREX, MUL1, MVD, MXD4, MYL10, MYL12B, MYLIP, MYNN, MYO5A, N4BP1, NBEAL2, NBN, NCAPG, NCBP3, NCK2, NCOR1, NDE1, NDEL1, NDUFA12, NDUFAB1, NDUFAF4, NDUFB1, NDUFB10, NDUFB3, NDUFS3, NEDD9, NEMF, NET1, NFKB1, NFKBIE, NFYC, NGDN, NGLY1, NIBAN1, NIN, NINJ2, NISCH, NKIRAS1, NME7, NNT, NOC4L, NOCT, NOL10, NOL8, NOMO3, NOP14, NOP16, NOTCH1, NPL, NR2F2, NSMCE1, NSMCE2, NSMCE4A, NSUN4, NSUN6, NTHL1, NUDCD1, NUDT12, NUFIP2, NUMA1, NUMB, NUP133, NUP88, OARD1, OBSCN, OCA2, OCIAD1, OCIAD2, OGFOD1, OPA3, ORC1, ORC2, ORM1, ORMDL2, OSBPL11, OSBPL5, OSBPL8, OSBPL9, OSGIN2, OTULIN, OXCT1, OXTR, P3H2, PA2G4, PAF1, PAN2, PANK3, PAQR4, PARD3, PARP10, PARP15, PARP3, PARPBP, PARVG, PATL1, PATZ1, PAXIP1, PBDC1, PCCB, PCDHB14, PCGF1, PCID2, PCM1, PCMTD2, PCNT, PCYT1A, PDCD6IP, PDCD7, PDF, PDIA6, PDLIM1, PDLIM2, PDPK1, PELP1, PEPD, PER1, PES1, PEX12, PEX14, PEX16, PEX5, PEX6, PFDN4, PFDN5, PFKM, PGAM1, PGAM5, PGP, PHACTR1, PHF11, PHF21A, PHF23, PHF3, PHF8, PI4KA, PIGB, PIGR, PIK3CD, PIK3R1, PIK3R3, PIK3R6, PIN1, PIP4P2, PITHD1, PITPNM1, PKHD1L1, PKLR, PKMYT1, PKNOX1, PLD1, PLEKHB1, PML, PMM1, PMM2, PMPCA, PNPO, POGLUT1, POLA2, POLD2, POLDIP2, POLG, POLK, POLR1B, POLR1C, POLR3B, POLR3D, POLR3E, POLR3G, POM121, POM121C, POP1, PPA2, PPCDC, PPCS, PPIB, PPIG, PPIP5K1, PPL, PPM1G, PPP1CB, PPP1R15B, PPP1R21, PPP1R8, PPP1R9B, PPP2R5C, PPP2R5D, PPP2R5E, PPP4R2, PPP6R3, PRAG1, PREPL, PRKAR2A, PRKRA, PRMT2IP, PRMT3, PRMT5, PROSER1, PRPF6, PRPS2, PRR12, PRR14, PRRC2B, PRTN3, PSIP1, PSMA7, PSMB10, PSMB6, PSMD6, PSME3, PSME4, PSMG4, PTDSS1, PTEN, PTGR3, PTGS1, PTH1R, PTK7, PTOV1, PTP4A3, PTPN1, PTPN14, PTPN22, PTPN23, PTPN6, PTPN9, PTRHD1, PUM1, PUM2, R3HDM1, RAB10, RAB11A, RAB21, RAB7A, RABGAP1L, RABGGTA, RABL3, RAD18, RAD50, RAF1, RAP2C, RARS1, RASA3, RBBP4, RBBP6, RBCK1, RBM26, RBM27, RBM43, RBMXL1, RBSN, RCC1, RCOR3, RDX, RESF1, REST, REV3L, REXO1, RFC4, RFC5, RFX3, RFXANK, RHOF, RHOH, RIN3, RING1, RIPOR1, RMDN3, RMND5B, RND3, RNF121, RNF133, RNF20, RNF25, RNFT1, RNH1, ROCK1, ROCK2, RORA, RPAP2, RPL10, RPL11, RPL12, RPL13A, RPL18, RPL24, RPL27, RPL32, RPL37A, RPL6, RPP14, RPRD2, RPS10, RPS13, RPS14, RPS26, RPS28, RPS3A, RPS4X, RPS6KA4, RPS6KB1, RPS9, RPUSD1, RPUSD2, RRAGB, RRBP1, RRP12, RSL1D1, RSRC1, RTCA, RTCB, RUNX3, S100A10, S100A14, S100A4, S100A7A, SAE1, SAMD9, SAMHD1, SBDS, SBF1, SCAI, SCGB1D1, SCGB1D2, SCGB2A2, SCIMP, SCLT1, SCOC, SCPEP1, SDCBP, SDF4, SDHAF1, SDHB, SEC11A, SEC61B, SENP7, SERF1A, SERINC2, SERPINB5, SETD3, SETDB1, SETX, SFN, SGF29, SGSH, SHMT2, SIDT1, SIRT6, SKAP2, SLAIN1, SLC12A2, SLC16A13, SLC1A5, SLC22A2, SLC25A1, SLC25A38, SLC25A40, SLC25A43, SLC2A1, SLC2A3, SLC30A7, SLC35A3, SLC38A7, SLC38A9, SLC5A6, SMAD1, SMAD3, SMARCC1, SMARCC2, SMC5, SMG9, SMIM15, SNAPC4, SNRNP70, SNRPB2, SNW1, SNX7, SON, SOS2, SOWAHD, SPAG1, SPART, SPATA13, SPCS1, SPECC1, SPIN4, SPOPL, SPRYD3, SPSB3, SPTBN2, SQLE, SRC, SRCAP, SRF, SRGN, SRP9, SRPK1, SSBP1, ST13, ST3GAL2, ST6GAL1, STAB2, STAMBP, STARD5, STAT5A, STAT5B, STIM1, STING1, STK10, STK11IP, STK17B, STK26, STK36, STN1, STOML2, STRN4, STT3A, STXBP5, STYXL1, SUCLG1, SUDS3, SUMO1, SWAP70, SYK, SYMPK, SYNJ2, SYNRG, TAB1, TACC1, TADA1, TAF1, TAF11, TAF2, TAF8, TANC1, TAOK3, TARDBP, TARS1, TARS3, TATDN2, TBC1D31, TBC1D8B, TBC1D9B, TBCA, TCERG1, TCHP, TCL1A, TCOF1, TCP1, TDG, TDP1, TDRD1, TDRD7, TEC, TECPR2, TEDC2, TEF, TENT2, TEP1, TERF2IP, TESC, TESPA1, TFAP2B, TFEB, TGIF2, THOC5, THOC7, TIMM8B, TIMP1, TIPE1, TLR10, TLR7, TM7SF3, TMEM128, TMEM143, TMEM161B, TMEM164, TMEM209, TMEM263, TMEM41B, TMEM43, TMEM70, TNFRSF13C, TNFRSF19, TNKS2, TNPO2, TNRC6A, TNS3, TOB2, TOMM5, TONSL, TOPORS, TOX4, TPD52, TPM4, TPMT, TPRKB, TRAF3, TRANK1, TRAP1, TRAPPC1, TRAPPC3, TRAPPC6A, TRAPPC9, TRIM27, TRIM28, TRIM37, TRIM44, TRIM5, TRIM51, TRIM56, TRIM6, TRIM6-TRIM34, TRIM68, TRIM8, TRIP13, TRIP4, TRMT6, TRPC4AP, TSEN2, TSLIG1, TSLIG3B, TSPO, TTC14, TTC21B, TTC27, TTC3, TTC33, TTL, TTN, TTR, TUBB4B, TUBGCP4, TUT1, TUT4, U2AF1, U2AF2, UBA6, UBE2E1, UBE2NL, UBFD1, UBQLN1, UBR3, UBTD2, UBXN7, UCKL1, UNG, UQCRH, URB1, URGCP, UROD, USP13, USP15, USP18, USP19, USP20, USP24, USP27X, USP28, USP49, USP5, USP53, USP9X, UTP11, UTP15, UTP3, UTP6, VARS1, VAV2, VCAN, VEZT, VIPAS39, VKORC1, VPS13B, VPS13D, VPS26A, VTA1, VWA8, WAPL, WARS1, WDR35, WDR4, WDR45B, WDR62, WDR70, WDR76, WDR82, WDR91, WIPF2, WTAP, XAB2, YIPF2, YJEFN3, YTHDC2, YWHAB, ZBTB11, ZBTB32, ZBTB40, ZBTB43, ZBTB48, ZBTB5, ZBTB6, ZC3H3, ZC3HAV1, ZFAND5, ZFP82, ZFP91, ZG16B, ZMPSTE24, ZMYM2, ZMYND11, ZMYND8, ZNF175, ZNF207, ZNF224, ZNF26, ZNF280D, ZNF318, ZNF343, ZNF407, ZNF419, ZNF451, ZNF462, ZNF484, ZNF548, ZNF567, ZNF583, ZNF619, ZNF638, ZNF644, ZNF682, ZNF700, ZNF750, ZNF777, ZNF805, ZNF92, ZNFX1, ZPR1, ZRANB3, ZSCAN16, ZSCAN29, ZSWIM3, ZSWIM6, ZYG11A, ZYX, ZZEF1
